Paper: PMC12134168
Source: Rummagene, which extracts columns of genes from supplementary tables. Genes are given as human symbols even where the study used another organism, and not in the table's order.

Column: 41389_2025_561_MOESM5_ESM.pdf-2-AAC
Genes (5): GLS SERPINA1 TSHZ1 GLYAT TGM2

Column: 41389_2025_561_MOESM6_ESM.xlsx-Table_S4-GeneSymbol
Genes (186): FGFRL1 COPS4 MYBPHL HPS4 RALYL LRPAP1 ACTL8 HCST PPIH RAB3D RET HIC1 RUFY3 IRX4 ST18 TMEM254 ANPEP CRABP2 PIEZO1 SHC3 RCN1 STAG3 CHD5 CLSTN2 EPHB6 TNFAIP2 LMF1 PPM1N JUN NTRK3 PUDP CHST15 MYOZ3 ZNF750 SOWAHA CAMK2N1 DIO3 PIGK NTRK1 ATP4A RAI14 STK32B SARDH PDE5A TAF4B ACKR3 NACC2 SGCA TAP2 S100A3 ZNF469 NRXN2 RNF135 SLC9A1 RING1 AIFM2 GALNT6 LDB2 INSM2 MGAT4A NEUROG2 TPBGL SHISA5 TLCD4 TPBG PAIP2B HMOX1 EDNRA ABCC3 PHLDB2 KIAA1614 CACNA2D3 CFD CSPG4 SLC30A3 SOX9 CDKL1 ISG15 LSS TNS1 PNMA8B HES5 LIMK1 TLR2 RFX6 ZFP36L1 LUM RABGGTA MAGEA2B ISLR2 CRLF1 SEMA5B FGFR3 GCH1 MYOD1 SLC7A6OS LMO2 DCAF6 FBXO2 PLAU PACS1 TMEM37 KAZALD1 SCGN FOXF1 HES4 TMEM132E CRH PCBP3 GNG8 JCAD LHX1 GRM4 GFRA2 ITPKA PTGIR TMEM59L TRIL CHAC1 RASGRP2 USP18 KLF11 FOXF2 CHRNA1 NRP1 PRR18 CDKN1C TMEM65 HOXC8 RNF2 RAB31 FOXC1 CBFA2T3 CMTM3 EPB41L4B CORIN TLE2 PLS1 SNX21 PDZD4 NPL TYRP1 TMEM266 MED18 CCK ALX4 GAST PALM3 ADM WIPI1 ZNF470 CRYGA REST LRFN1 CXCL12 SECTM1 LFNG FGFR2 LGSN EFEMP2 AFAP1L1 BTG2 PINK1 PRODH FGD5 G0S2 SCUBE1 KIF21B RANBP9 SRPX ALK CACNA2D1 TNFRSF14 SPMAP2 LOXL2 AGPAT3 SIRPA AQP10 SLITRK6 CEP170B ACSS1 NOTCH1 KLK1 SMAD3 GPX3 SEL1L3

Column: 41389_2025_561_MOESM6_ESM.xlsx-Table_S5-GeneSymbol
Genes (785): VANGL2 NKIRAS1 BORA BTG2 FAHD2A CRYGN SERPINE2 LONRF1 AOC3 MYOD1 ZNF257 CENPI PRDM8 ELAPOR1 TNFRSF10B NAGPA CASP6 FURIN TMEM158 SPC24 PARP16 VPS53 WT1 ATG4D UXS1 HIF1AN FBXO10 NECAB2 UNG AQP1 RBM20 MYRF CABLES2 ABCC3 LATS2 ITGA5 BTG3 ZNF267 CMKLR1 SLC16A10 SIMC1 CDKN2A TMEM86B AGPAT3 WNT11 MIEF2 SLC48A1 CYP1B1 MOB3C HACD1 RBL1 RNF11 B3GNT8 PPP1R1B CACNA2D3 SYNGR3 C10orf53 RNFT1 C16orf86 ZNF469 TBC1D31 MT1G IL18BP PTPRS COL7A1 GPRC5B ZNF90 GALNT16 FDXR OGFRL1 GSG1 SLC47A1 RGS3 FOXS1 TRIM63 CSF1 HS1BP3 LPCAT3 CELSR2 SLC35A2 TUBA4A MMP15 JAK2 LMBR1L SYNE3 INAFM2 ZDHHC18 SLC2A13 ZNFX1 NSMCE3 SLCO5A1 CLDN3 CTSH PRSS35 SDC4 CADM3 RET LRRC8C CHRM1 ESCO2 SYDE1 CPNE5 ELF4 SEMA5B ATP7B RFWD3 PTPN3 GAREM2 MB21D2 GLRX COL9A3 PLEKHG5 BIK RAD9A LIMK1 HIC2 CXCL2 CTSV NAT1 FZD6 ANKRD9 CELSR1 C14orf132 CILP2 SSH1 CXCL12 PPP1R3C NPAS2 CEP170B FBXO28 ACVR1 IGF2 MAP2K4 INSIG1 IL10RA GLCE INAVA RNF149 TUSC2 HBS1L C1QL4 SYBU MAD2L1 DIPK1A SOX8 IRF1 LRRN2 RRAD APH1B SRPX GALNT10 INF2 FNDC4 CEP152 FAS SAMD14 TACC1 LRFN1 ZNF488 WWC3 STAC2 FAIM2 ZDHHC22 RPRML SLC35F5 TEDC1 METRNL COL8A2 LHFPL2 RAB42 CHEK1 ADGRG1 BLCAP INSM1 PEAR1 ARHGAP24 CLSTN2 UBD DOK7 CERCAM INPP5B TPX2 SKA1 GPR137B SPATA13 ZNF503 SFRP1 RBPMS2 NCAPH HES4 CATSPERZ LRRC4B PAQR9 AGRN KIF21B DNAH11 SIRPA BCL9L SCARA3 KLHL36 KANK4 SLC16A3 HSPG2 LOXL4 SOCS1 CIB2 ADAMTS4 TMSB15A CNOT12 KCTD11 ZNF215 HOXD1 TULP3 POU4F1 NLRX1 LYNX1 INPP5F TPRG1L POU6F1 ETS1 MIER2 NT5E COLEC12 TPBGL ZBTB43 KCNK5 GAL3ST1 KREMEN1 IRX4 RFK FICD TMEM106A NOVA2 MSX1 ANKRD52 KIRREL1 TENT5B DBF4B CD74 BCL3 TOX2 ZSCAN20 FRZB ASF1B TMEM37 KIF17 CPLANE1 ELOVL6 GRIK3 PRKCD ACSL6 GHRHR CBX4 EFNB1 CRELD2 SLC1A7 CLDN4 MELTF CACNG4 GIMAP2 FGFR3 ZNF676 RAD51AP1 CERK FZD4 BCL2L13 ABHD2 MLXIPL INKA2 SETDB1 MT1F TSPAN14 SESN2 IL21R IL15 MPP2 TGM2 ALDH4A1 IP6K3 STK33 MTMR1 PLAU BCAR1 TMEM151B IGFBP4 SPATS2 HMOX1 AQP6 DAB2IP RARRES2 ZNF281 FAM167B CNTNAP5 SFMBT1 TLR2 RAP2C PCDH20 C8orf58 FMNL1 P2RX4 SEC14L2 SOBP FAM234B IER5L EFNB3 ADGRA2 WDR62 AP5B1 PASK STARD5 PAPSS2 TRAPPC14 SLC41A1 PDGFA TNNT2 DLX5 TMEM236 RHOV FGF19 WFDC2 XAF1 HGF CREB5 DUOXA1 CUX1 LDLRAP1 CD40 PRKAR1B H2AX ATM ALDH1L1 IL15RA GFRA3 RAB15 GABPB1 CPNE2 ZNF780A ARID3A VSTM2L ITPRIPL2 EAF1 ZNF331 ERAP1 LINGO1 ANKRD40 EDEM1 TNXB CD82 PTGES C1QTNF4 CAVIN1 ITPKA RAB11FIP1 SPRING1 GINS2 ORC6 CEP78 ALK ITGA9 BATF2 ERVMER34-1 HPCA GPR4 ABHD17B TRH LIPE MFAP4 SLC45A3 ROBO1 TBC1D10A SLC32A1 KNTC1 KRTDAP PBXIP1 ZBTB47 PPARA OLFML2A PLPP3 PKDCC LGALS13 GABBR2 RELT IER5 NPPB PNMA8B SLC35D2 FANCD2 DPY19L1 COL1A1 SH3TC1 PIP5K1C MANEA PCDH8 GNB5 SSR1 SEMA6A IGSF3 LHX6 ZFTA TPPP3 PAK6 SDHD CA12 PLAAT4 CASTOR1 MT1M DEPDC1 GDF3 WLS CPT2 CCDC126 ZNF710 NEK6 AZIN2 ITGB4 SPMIP8 MAML1 SHCBP1 UBE3D CTNNBIP1 MFSD2A FLRT1 EPAS1 CCL3 MYB RAB37 SLC31A2 CHST6 ZNF383 STARD4 TSPAN5 APOBEC3B RIPPLY3 TERF1 ABCG4 FANCA SH3BP4 SUSD2 ANGEL1 LSS TTLL5 MINPP1 ITGB5 FNDC5 CDAN1 PRRT1 CRABP1 ULBP1 YRDC BCAS4 PLPP4 LIN52 RTN4R RAD1 SLC35D1 ANLN PRR18 FZD9 P4HA2 GBA2 LAMP5 LRG1 GPR63 HLX RILP PRR11 TMC6 ICAM1 CPEB1 MROH6 BMAL1 CX3CL1 PSKH1 VASN CACNG6 ADAMTS17 VMA21 FYCO1 FGFR1 STARD10 ABCC6 KREMEN2 SMO NOD2 PLEKHF2 FOXO6 S1PR3 E2F2 SCRT2 WNT10A KDELR3 PHLPP2 DHX32 AP1S3 LCOR PRIM2 CA4 LHX2 SULT2B1 DOLK NRIP3 CDCA8 KCTD2 SCN5A HECTD3 ARID3B NFASC SPATA21 HOXC13 EHD2 HAUS8 NTF4 PDE4A STK40 TVP23B ZGRF1 DCBLD2 PLK4 TNFRSF12A ECE1 GLS2 TLE3 SOWAHA NFE2L3 S1PR5 DUSP8 HOMER2 SLC36A1 CLEC16A TFEB FOXF1 ADPGK HES6 GZMB CAMK2B RSPO3 C4orf36 CPNE9 ZNF681 KIF19 IGFBP3 GALNT18 USB1 NECTIN1 NEMP2 PRR5 HSPA2 MVB12B MIS18A CLIC3 TEKT2 COL11A2 CMTM3 FITM2 TMEM229B HCN4 DNAJC22 ERCC6L DRC1 RAB11FIP5 IL18R1 ZNF729 RASL12 TNFRSF1B TMEM138 TESC HS6ST1 GSR MT1E NXNL2 SEC24A ECRG4 MASTL EFR3A EMID1 SCYL3 MYBL2 RASGEF1A COCH PLIN5 ZBTB46 LURAP1 NFKBIZ EDA MLEC KANK2 NRBP1 PDGFRB TMED7-TICAM2 CALY RXRA TNFRSF8 CFP CD6 MAST4 CDH11 RABL6 RHBDF1 LDAF1 MTHFSD CCNA2 STEAP3 B4GALT5 SLC18A3 CABP7 CRABP2 MAPK1 IL3RA LINGO3 HR XYLT2 SLC26A9 CDHR1 PRODH ARHGEF16 NMUR1 AMOT GAN ARHGEF40 TMTC1 SEZ6 DHCR7 ADSS1 THUMPD1 CHST2 ARID5B BAIAP2 BTAF1 TCF15 SLC6A12 TCF7L1 TCF7 SERHL2 GRID1 C6orf120 GFRA1 NXPH1 PARPBP ABL1 ZNF430 TPST1 AQP11 IL22RA1 CXCL3 ZCCHC24 GLIS2 TNS2 GPC1 GRM4 CDK5R1 KCNN4 ORAI1 PLCH2 ZNF565 SLC30A2 ZC3H12A EPHA2 PBX2 SPOCK3 VSIR CBX1 NOTCH3 OSGIN1 DLGAP3 UNC119 BATF3 P2RY6 MED18 TESK2 ESYT3 TNN TMEM121B FGFR2 IL40 OAS3 PRR5-ARHGAP8 ADAMTSL5 IL32 USP28 EPB41L4B MID1 PLEKHB2 KIF16B CAPN15 CEP85L LDB2 HIPK2 KLK1 ADAM10 NKX3-1 CHAC1 RAB3B TEDC2 SPACA7 LIPT2 COL27A1 ZBTB5 SPACA5 DDIAS FGF11 POLR3G SFXN5 SLC30A3 PPM1K MYO19 NOL4L ERCC6 PPIF CPAP BASP1 MEGF6 FAM91A1 TMEM132E ARMH3 OAF WNT5B SHPK IGLON5 MATCAP2 SACK1D BMP1 TICRR TNF CCL24 FKRP PPFIBP2 SCYL2 CDC37L1 AQP3 ABHD4 REXO1 CNN1 COQ10B TBXA2R SDC3 TRAM2 CGN ITPR1 PRRG1 COL5A1 FBXO44 TJP1 EIF4E2 STIL KCNIP3 CHST8 TMC8 EIF2AK3 PLLP SAXO6 PRR35 PLXNA2 F2RL1 RBM38 JPT1 ARG2 TMEM184B CHST15 MOB1A GEN1 NOS2 TAPBP JDP2 ENPP4 DLK2 FEZF2 OTOG NECTIN2 GLI2 NPTX2 CENPA DENND1C MTMR10 FBXO2 TP53I11 TMEM250 FIGNL2 CDC25A TTK CPEB2 CYTH4 ZNF385A LFNG CFAP276 CYB5R2
